Paper: PMC3597750
Gene lists read by software from the paper's tables and supplementary files (Rummagene). Names were converted to human gene symbols, whatever the organism studied; row order is not kept.

Column: nihms416390.pdf-2-Gene
Genes (32): ABLIM1, CTBP2, DLL1, EFNA5, EPHA4, EPHA7, EPHB1, EPHB2, FGF11, FGF14, FGF9, FGFR2, HES1, ITGA2, JAG1, JAG2, NRP1, NTNG1, PAK3, PDGFA, PPP3CC, RAC2, RB1, ROBO2, SEMA3E, SEMA5A, SEMA5B, UNC5D, VEGFA, WNT10A, WNT4, WNT5B

Column: nihms416390.pdf-3-Gene
Genes (12): ADRA2C, ADRB1, CHRNA3, F2RL1, GLRB, GRIA1, GRIK2, GRIK3, GRIN2A, HTR2C, OPRK1, P2RY8

Column: nihms416390.nxml--Gene
Caption: of gene groups associated with Notch signaling and receptor tyrosine kinase signaling, among others (**Table 2**)  Functional gene classes enriched in Merkel cell polyomavirus-negative compared to -positive tumorsEPHA7PAK3UNC5DABLIM1EPHA4EPHB1EPHB2NTNG1SEMA5ASEMA5BPPP3CCNRP1ROBO2EFNA5RAC2SEMA3EWNT4FGFR2VEGFAPDGFAFGF14FGF11ITGA2WNT5BFGF9RB1WNT10ADLL1CTBP2HES1JAG2JAG1GABBR2LPAR3CHRNA9GRIN2AGRIA1F2RL1OPRK1ADRB1GRIK3ADRA2CGLRBCHRNA3P2RY8GRIK2HTR2C
Genes (47): ABLIM1, ADRA2C, ADRB1, CHRNA3, CHRNA9, CTBP2, DLL1, EFNA5, EPHA4, EPHA7, EPHB1, EPHB2, F2RL1, FGF11, FGF14, FGF9, FGFR2, GABBR2, GLRB, GRIA1, GRIK2, GRIK3, GRIN2A, HES1, HTR2C, ITGA2, JAG1, JAG2, LPAR3, NRP1, NTNG1, OPRK1, P2RY8, PAK3, PDGFA, PPP3CC, RAC2, RB1, ROBO2, SEMA3E, SEMA5A, SEMA5B, UNC5D, VEGFA, WNT10A, WNT4, WNT5B
